Paper: PMC13677919
Gene lists read by software from the paper's tables and supplementary files (Rummagene). Names were converted to human gene symbols, whatever the organism studied; row order is not kept.

Column: v1.xml-Table_2-Gene
Genes (10): CARHSP1 GAPDH HPSE IL6 KRT10 KRT6A PCLAF S100A8 S100A9 SERPINB4
